Paper: PMC8599225
Source: Rummagene, which extracts columns of genes from supplementary tables. Genes are given as human symbols even where the study used another organism, and not in the table's order.

Column: 109_2021_2133_MOESM2_ESM.docx-3-Unnamed_0
Caption: As described previously, the rat model of 2K**1**  Supplementary file2 (DOCX 19 KB)
Genes (12): CXCL6, CCL5, IL10, LIF, IL6, ICAM1, CCL7, CXCL8, CCL3, CCL2, CXCL3, CCR2

Column: 109_2021_Article_2133.nxml--Unnamed_0
Caption: RT-PCR and RNA-seq when comparing the expression changes of these candidate genes, except for CCL**5**  Overview of ratios for the relative expression changes in both analytic procedures (PCR and RNA-seq)GeneC3C3aR1C4bC5aR1C6CCL2CCL3CCL5CCL7CXCL3IL-6IL-10IL-17aLIFCD80CTLA4ICAM-1VCAM-1
Genes (13): CD80, C3, CCL3, CCL2, CCL7, CXCL3, IL10, CTLA4, C6, ICAM1, CCL5, LIF, IL6
